Source: Rummagene, which extracts columns of genes from supplementary tables. Genes are given as human symbols even where the study used another organism, and not in the table's order.

Genes (7): CXCL8, IL4, EGF, IL6, IL13, IL17A, IL10
Column: mmc1.docx-2-Unnamed_0; mmc1.docx-3-Unnamed_0

Paper: PMC11347843
